Gene lists read by software from the paper's tables and supplementary files (Rummagene). Names were converted to human gene symbols, whatever the organism studied; row order is not kept.

Genes (14): PIGZ FBLN1 RARRES2 MARCO ARHGEF19 CCN4 KIF26B SERPING1 PPBP CD5L ZBTB8B HMOX1 PLAC1 DNER
Column: 12672_2023_748_MOESM1_ESM.docx-2-Unnamed_0
Caption: Additional file1 (DOCX 838 KB)

Paper: PMC10349017
